Source: Rummagene, which extracts columns of genes from supplementary tables. Genes are given as human symbols even where the study used another organism, and not in the table's order.

Genes (24): ANO4, CHRM3, EPB41L4A, GALNT13, GALNT14, GAS7, GRIA1, KALRN, KCNC3, LPXN, LRRC32, PCDH19, PCSK5, PEG3, RASGRP1, RIMS2, ROR2, S100A4, SLC27A6, SNAP25, ST6GAL1, TNS3, TSHZ2, ZNF730
Column: v1.xml-Table_4-Ensembl_ID; v1.xml-Table_4-Symbol

Paper: PMC13789902
